Source: Rummagene, which extracts columns of genes from supplementary tables. Genes are given as human symbols even where the study used another organism, and not in the table's order.

Genes (35): AIRE ATP8A2 BARD1 BLM CENPP CHRNA5 CLSPN EGF EGFL6 FIGNL1 FSD1L GAD1 GRM8 GTF2IRD1 HOXA7 HRNR IGF2BP3 IL12A MCMDC2 MEOX2 MPP2 MSH2 NOX5 NSMCE2 PRIM2 RUMY1 SEMA6D SGSM1 SLC38A6 SLC39A10 SOX6 SPC25 SPESP1 TMC7 TRPM6
Column: Table2.XLSX-Sheet1-Gene
Caption: Click here for additional data file

Paper: PMC8971657
